Paper: PMC12025953
Gene lists read by software from the paper's tables and supplementary files (Rummagene). Names were converted to human gene symbols, whatever the organism studied; row order is not kept.

Column: cimb-47-00266.nxml-Table_1-Proliferation_Marker
Genes (6): CENPF, CXCR4, MCM2, MCM4, MKI67, PCNA

Column: cimb-47-00266.nxml-Table_1-Prognosis_Marker
Genes (8): BCL2, BIRC5, CDKN2A, NRAS, PTEN, TP53, TSC1, TSC2

Column: cimb-47-00266.nxml-Table_1-Tumor_Immune_Checkpoints
Genes (11): CD24, CD274, CD47, FGL1, HLA-E, HLA-G, HMGB1, LGALS3, LGALS9, PVR, STC1

Column: cimb-47-00266.nxml-Table_1-RNA_Pseudouridinylation
Genes (13): DKC1, PUS1, PUS10, PUS3, PUS7, PUS7L, PUSL1, RPUSD1, RPUSD2, RPUSD3, RPUSD4, TRUB1, TRUB2

Column: cimb-47-00266.nxml-Table_1-RNA_N-Methylation
Genes (24): CMTR1, DNMT1, METTL1, METTL14, METTL16, METTL3, METTL5, NSUN2, NSUN4, NSUN5, PCIF1, RBM15, RNMT, RRP8, TRDMT1, TRMT10C, TRMT6, TRMT61A, TRMT61B, VIRMA, WDR4, WTAP, ZC3H13, ZCCHC4

Column: cimb-47-00266.nxml-Table_3-PUS7
Genes (74): ACLY, ADGRG6, AGMO, ANLN, ARHGAP11A, ARL4C, BRCA1, BUB1, BUB1B, CCNA2, CDCA2, CDCA7, CDON, CENPF, CENPK, CEP55, COL5A1, CREB5, DKK1, DLGAP5, DTL, EDIL3, EDN1, ENPP3, EPHA3, FAM111B, FOXM1, FRMD6, FRZB, FZD1, GAS2L3, HAVCR1, HMMR, IL18R1, IL1RAP, KCNK3, KIF20B, KIF4A, LOXL2, LRRK2, MALL, MELK, MKI67, NCAPG, NEK2, NID2, NPTX2, NTM, NUF2, OSMR, P4HA3, PBK, PGM2L1, PREX2, PRR11, QRFPR, RAPGEF5, RECQL, REL, RRM2, SACS, SCGN, SEMA3D, SLC5A1, SLC7A2, SSPN, SST, TNFAIP6, TNNT1, TOP2A, TPX2, USP37, VCAN, ZC3HAV1L

Column: cimb-47-00266.nxml-Table_3-Unnamed_4
Genes (26): ADGRG6, APOLD1, ARHGAP29, CDH13, CLEC4E, CPA3, ECEL1, ELK3, EPHA3, FRZB, GJA1, IFI44L, INHA, IRAK3, ITGA4, ITGB6, KLF10, NID2, OLFM4, POSTN, RAPGEF5, RGS5, SCARA3, SFRP2, TGFB2, VNN2
